Paper: PMC8963354
Gene lists read by software from the paper's tables and supplementary files (Rummagene). Names were converted to human gene symbols, whatever the organism studied; row order is not kept.

Column: Table_8.XLSX-mRNA-gene; Table_7.XLSX-S7-Unnamed_2
Caption: genes (ARRDC3, FAM98A, LAMC1) are significantly upregulated (P < 0.05 with FC ≥ 2.0, **Supplementary Table 8**)  Click here for additional data file
Genes (84): PPM1L, TSLIG3A, NUP50, GABRB1, CEP350, POLDIP2, TMED2, VGLL4, NPTX1, TMEM170B, CLOCK, CPSF6, SBNO1, RER1, SUN2, TP53INP1, CCDC149, MAP3K2, BCL2, ZFP36L1, THBS1, PEA15, ATOH8, GCC1, ATP8A2, LRPAP1, QSER1, PPP1R12A, TMEM109, UNKL, RCC2, RARG, GGA3, ATG12, CCND2, ZBTB43, FOXF2, ADCY6, ENPP2, NSD1, LAMC1, CUL5, IBA57, EIF4EBP2, SOD2, MIGA1, PLD1, PCDH8, ARRDC3, LSM14A, MORF4L2, NUFIP2, IGF1R, TNRC6B, IDH3A, DCC, CBFB, NRBP1, TMEM170A, LMBR1L, EVI5, MITF, DDAH1, RAB1A, GALNT10, RECK, GGA2, FGF9, SATB1, KIAA1586, SMARCE1, GPCPD1, LPP, HMGA1, KMT2B, BZW1, CHL1, MAP3K9, DICER1, DDIT4, ZDHHC6, FOXO3, FLOT1, RNF11

Column: Table_8.XLSX-mRNA-gene_id
Caption: genes (ARRDC3, FAM98A, LAMC1) are significantly upregulated (P < 0.05 with FC ≥ 2.0, **Supplementary Table 8**)  Click here for additional data file
Genes (83): LAMC1, RCC2, CEP350, LSM14A, RARG, NUFIP2, THBS1, ATP8A2, PEA15, TMEM170A, ZFP36L1, ATG12, PCDH8, POLDIP2, QSER1, IBA57, CPSF6, ARRDC3, HMGA1, KMT2B, GALNT10, TMED2, SATB1, NRBP1, LRPAP1, RECK, CCND2, UNKL, RNF11, NUP50, EIF4EBP2, GPCPD1, KIAA1586, NPTX1, MAP3K9, BCL2, CHL1, CLOCK, MAP3K2, MITF, NSD1, FOXO3, SUN2, CBFB, DICER1, ZBTB43, ENPP2, SBNO1, GCC1, TSLIG3A, PLD1, ATOH8, RER1, LMBR1L, EVI5, VGLL4, GABRB1, FOXF2, BZW1, TNRC6B, FGF9, PPM1L, TP53INP1, LPP, GGA3, DCC, SMARCE1, TMEM170B, GGA2, MIGA1, DDAH1, CCDC149, IDH3A, DDIT4, IGF1R, RAB1A, PPP1R12A, CUL5, TMEM109, ADCY6, MORF4L2, FLOT1, ZDHHC6

Column: Table_5.XLSX-S5-Unnamed_30
Caption: clustered (Figure 1C). Among the differentially expressed circRNAs, 306 were upregulated and 1,067 downregulated (**Supplementary Table 5**)  Click here for additional data file
Genes (1019): AGPS, PDIA3, CHPT1, ATL3, LARGE1, QKI, USP3, AGAP1, VPS35, THRB, CBL, MCCC2, GDAP2, USP34, INSIG2, CPNE3, PLPP1, KHDRBS1, COL11A1, MYOM1, ST7L, NCAN, CD2AP, TIMM23B, GAB1, EPSTI1, TMEFF1, DCLK1, ACTR3B, NRG3, ELP3, RXFP1, DHX36, DYM, RALGAPA1, SLC29A4, NPAT, DLGAP1, ZNF484, PKD2, KATNAL2, RNF19A, RUNDC3B, TCF20, ANKRD42, CPEB3, TRPS1, BACH1, SNX14, PDE8A, FAM120B, MYH10, GAS2, NFATC2IP, TRMT1L, SGCD, PTPN22, SBF2, PHC3, PHF12, NCAM2, CAPRIN1, ZNF483, ARIH1, SOX6, RARS1, ELMOD3, RC3H2, GAS2L3, RILPL1, EIF4B, TUSC3, YAF2, NNT, TEX2, SRSF4, AUTS2, COL18A1, EML6, SERGEF, SUCO, EPB41L3, CRPPA, STAU1, ZNF208, ATOSA, LATS1, MED13, ARF3, UBXN4, DENND5B, RGCC, RBFOX1, MAPK1, CCNY, ADGRB3, OPHN1, GABRB3, ACACA, PAK5, PPFIBP2, AEBP2, KMT2E, DRAM1, C2orf76, ESRRG, CTCF, SOS1, CCDC7, SDK1, TSG101, EMILIN2, ZNF577, PDZRN3, ATG16L1, RNF130, NOL4, ROCK1, SLC30A7, ADCY9, SIMC1, TCEA1, YY1AP1, ARHGAP21, MTUS1, EPHA3, EIF4G3, MAP4K3, PLEKHH2, SMARCC1, UBN2, AGGF1, ASH1L, CTNNA1, PGAP1, CDH22, HSDL2, ATP13A4, USP8, LARP1B, TRIM37, SNX1, PALM2AKAP2, TTBK2, KPNB1, PIAS1, THADA, PSEN1, PPP1R12C, DCUN1D4, ATXN1, ITGAL, RUNX1T1, DPYSL2, SDAD1, CCDC30, LMTK2, SOBP, ASAP1, TBC1D13, SETDB2, KIF1B, DLG2, ZMYND11, LRP1B, RBM33, ATRX, YIPF1, YARS1, PHLPP1, NOPCHAP1, ATP9B, SNX27, ITGA1, MED4, DCBLD1, PLEKHG1, MCM3AP, ADGRL3, XYLT1, DGKD, CDK14, GPATCH2, KAT6B, CARF, CCDC102B, FNDC3B, SLC12A2, SCFD2, DENND4C, SBNO1, ATP9A, ASB3, BMPR1B, KCNH1, TYW1B, CAP2, SIPA1L1, KLHL24, FRAS1, LIFR, BBX, NUP214, ITSN2, ATG5, PTPRA, XRN1, DTNA, PCNX2, UBA2, AOPEP, CORIN, NAPA, COG3, NRXN1, KREMEN1, STOX2, PHRF1, MAP7, ARHGAP32, FBXO30, ENAH, SENP1, SLC35F5, SIRT5, ANP32E, HEATR3, AGTPBP1, OSBPL9, EBF1, DOCK4, LARP1, KANSL1L, NLK, VIRMA, ATXN10, SP3, CNTN1, RIMS1, AXL, GPBP1, MRPS35, GLCCI1, TULP4, WDFY3, HLA-C, NFASC, PHLDB2, TRIM9, COPB2, CCP110, FGGY, TNRC6C, IFT81, TMEM161B, OXCT1, CCDC148, FAR2, CANX, EVI5, DYNC2LI1, AK6, NPLOC4, MYO9A, FBXO38, LARP4B, SMURF2, ATF6, ESCO1, NUP54, PPIL4, RBBP8, GDPD1, STK3, ETV5, RNF19B, GBE1, NFIB, WAC, GABRB2, SEC24A, EHMT1, NSD1, PSMB1, GBF1, CCDC91, DIPK2A, NFIX, CCT3, NTNG1, MBOAT2, ASPHD1, MIGA1, TRAM1, PARD3B, MICAL3, ADAMTS19, GLIS2, ARPP21, KATNAL1, PDE7B, PLCE1, PPFIA2, ZNF362, MYO16, PCNX1, SGPL1, DENND6A, MRE11, FBXL2, DLG1, UNC13C, TIAM1, GABRG3, ELAPOR2, DGKH, PALS1, HPS4, UBE2K, TNRC6B, MARF1, KMT5B, NDUFS1, SUCLG2, TDRD3, PDK1, NALCN, IREB2, FMN2, CIRBP, CEP192, NEK11, VMP1, ADNP, UBE3D, ANKS1B, PTPRM, ANKIB1, VEGFC, TENM3, GOLGA4, BBS9, OGA, ATP2B1, CAMK2G, ABCC1, CDC42, FBXL3, MAP3K5, TAOK1, ERC2, HIBCH, BIRC6, CNOT1, EPB41L4B, ETFA, ARFGEF2, MORC1, ARID2, CFAP210, STXBP5, PAPOLA, L3MBTL4, PKNOX2, VWA8, PRUNE2, ECE1, DPP10, NCKAP1, SMG1, UBR2, GOLGA5, MAP2K4, LRCH3, SLC4A7, CAPRIN2, DENND4A, PLTP, ZNF398, SLAIN1, CDH20, KCNMA1, SYT16, CTBP2, GIGYF2, DCLK2, KLHL20, NELL2, SPECC1, ILKAP, EXOC6B, PTBP3, RNF217, KIAA0319L, KLHL3, FOCAD, BMAL2, SNX7, SPATA6, RPRD1A, KITLG, SLTM, TAF2, PNISR, MAP2K5, SMAD5, SLC25A16, GALK2, COL4A3, FN1, PHIP, SLC25A32, SCAF11, KAT6A, ARHGAP44, CHL1, ZNF573, DEK, PEX3, MARCHF7, ARHGAP10, MOB1B, SHPRH, RPS6KC1, ADGRV1, TJP1, ICA1, TASOR, EZH2, ZNF236, MAP7D3, AKT3, CAPNS1, INTS6L, PRKAA1, PAK3, MCM9, NCOA7, PXYLP1, AKAP10, SIK3, DGKB, ATG4C, MAN1A2, TRIM58, MCU, WDR7, FHAD1, RBL1, KLHL8, DCTN2, SAR1A, AMY2B, CUL5, PTPRT, UBE2G1, ABCA13, IRAK3, LACTB2, OSGEPL1, CSGALNACT2, RAPGEF2, NTRK2, FANCM, BDP1, PRDM4, FNBP4, PPP1R12A, ZCCHC2, KHDRBS3, AFDN, ITGA7, ACADM, KCNH7, SYTL2, MSRA, TMX4, SPHKAP, SMN1, ATAD2, CPT1A, GTF2IRD2, FAM135A, IP6K2, ST3GAL3, NOL10, CADPS, ZFHX3, PICALM, CYP2J2, MCF2L2, GALNT13, ABCA3, CSNK1G1, AHI1, RERE, TMOD3, FTO, NLGN1, ZEB1, FAF1, FAM193B, RNF24, SYNJ1, ERI3, LPP, CACNA2D1, LRRC7, CSMD3, MKX, RCAN3, PHACTR1, CDC14A, HIP1, NUTF2, GNAO1, ATXN7L1, FNIP1, SMCHD1, RAD23B, ZNF589, HDGFL3, STK33, SAP130, VCAN, RASAL2, LRRC49, CPED1, METTL8, TBCE, EPB41, MTHFD2L, LRP11, WNK1, RNF213, ZNF727, NTRK3, AKAP6, ATP2B4, STXBP3, GATAD2B, UBR3, CLIP4, GAS7, MFN2, NCR1, NF1, RBM26, FUT8, GMPS, NBEA, DROSHA, MACF1, FASTKD1, CCDC14, SOCS7, PER2, SOX13, CCDC149, TGFB1, PTPN12, GREB1L, IQCK, NPNT, SETD2, UBQLN1, PRKCA, COBLL1, GLRX3, TBC1D22A, RAPGEF5, COL26A1, RGPD5, PJA2, YTHDC2, RAB4A, CPLANE1, PEX5L, HACE1, SNX2, DZANK1, RASA2, RNF169, HUWE1, FEZ2, CCDC88A, SLC38A10, PTPRR, RNF180, FOXJ3, HEATR5A, TDG, ESYT2, GABRA2, EGLN1, DMD, SLC4A10, SNRPN, CSRP1, POLB, USPL1, RNF6, KIFAP3, RGS6, MLIP, ZIC1, DOCK7, PDHX, PWWP2A, SENP6, KPNA5, ANKRD44, NIPBL, BRWD1, PSTPIP2, SNAP91, PPA2, PDXDC1, OBI1, TGFBR2, EML5, TASOR2, TTC28, CTC1, CACUL1, ZSWIM5, RBPMS, CDK13, RTN1, XPO1, SEC31A, DCP2, SORT1, TNS3, SANBR, BARD1, CNKSR2, TARS3, RPS6KA6, TP53BP1, MNAT1, EXOC6, SLMAP, SUZ12, ABCB10, NPAS3, ANKMY2, BTBD10, GAN, TMEM268, MYO9B, MDM2, DRC1, TTC19, SLC7A11, ANO10, JPH1, TMTC1, SMAD4, USP54, CCDC170, PPP2R2B, MARK1, GARNL3, PDZD2, RABGAP1, APP, KDM5D, AKAP9, KIZ, HLA-DRB1, NME7, FAM114A2, ARHGEF12, CSPP1, DNAJC3, KDM4C, GLB1, SPPL3, TIMMDC1, ZFYVE28, ST6GAL2, ZRANB1, DAP3, CMTM3, MYO1F, PNRC1, RAB12, ZZZ3, UTRN, NR1H3, VDAC3, ARHGEF26, DST, DDR1, PRKAG2, NDST3, EIF3J, ARID4B, PSMD5, REV1, SEMA5A, ABI2, ATP6V1H, CACNB4, PAPOLG, PCM1, BRWD3, UBE4B, MSRB3, TCERG1L, PSD3, SH3GLB1, ARFGEF1, PCED1B, BAZ2B, ATP8B4, CCAR1, GLT8D2, ROBO1, ABCD3, TMEM245, SAMD4A, PEDS1, PKN2, HELQ, USP45, HOMER1, VPS13B, ERBB4, GRIA1, GSTCD, BLTP1, SLC2A13, TNIK, ARCN1, GLE1, LMBR1, GIT2, EIF3I, ZMYM2, AFF3, OTULIN, CNTNAP5, RAB18, ZBTB49, MTR, PIK3CB, HAT1, GRK3, CTNND2, LRBA, PDE1C, VPS13A, BIN2, PRPSAP1, PRKACB, CHD1L, DCAF10, PTPRD, MED12L, OSBPL1A, PCDH7, UBAP2, SLC16A7, MNT, VXN, POC1B, REL, SPICE1, HERC4, MIPEP, COP1, ZNF765, PMS1, RREB1, TTC3, GRIP1, SLC71A1, SEPTIN9, QDPR, NSUN2, HTT, SNTG1, FMN1, MBNL1, PRRC2B, ROBO2, CAMK4, CYP2C19, RUFY2, SYTL5, COG2, UBE2Q2, PRKCE, TXNDC16, GTF2IRD2B, DNAJC10, CRTC3, SLC24A3, RYK, EED, TRAPPC11, TRRAP, STK39, CACNA2D3, GOSR1, KIF6, ATE1, ANK3, DGKE, DHTKD1, MLLT10, TBC1D5, LTBP1, MAGI2, ITGB8, PLEKHA5, PLXDC2, ANKRD36, ACER2, PIK3C2A, ZC3H7A, ZSWIM6, ITFG2, TM7SF3, UBAP2L, DLAT, PCLO, ARHGEF10, MSH3, GXYLT2, AKAP13, CDC123, NARS2, FBXL17, HECTD4, PPP6R3, ANKAR, RBMS2, DZIP1, HDHD2, STXBP5L, AQR, TRIM2, RIMS2, PTK2, PDCD10, EPDR1, DPYD, AFG2A, BAZ1B, ZNF292, CHD9, DNM3, ZC3H13, RHOBTB3, DYRK1A, R3HDM1, ARMC2, ATXN3, PHF21A, ADCY8, SATB1, YME1L1, SLC4A4, PREX2, DDX60, ITGA8, PCCA, POGZ, KDM1B, STAC2, NUDT9, ZNF91, GPLD1, CREB1, CAMLG, MAP4K5, SEC62, ANO4, ME1, NCOR1, LRRC4C, CEP126, ALDH18A1, CYFIP2, ZNF608, TRNAU1AP, CALD1, RLF, ZNF124, ANKRD17, PPP2R2D, DYNC2I1, TMCC1, HECTD2, ARHGEF7, COG6, SLAIN2, BRD10, NR6A1, ZC3H12B, TRPM7, PHACTR3, ZMYND8, NAV3, AFF4, TIMM23, KCNN2, RAP1B, PIK3C2B, EPB41L5, RIC8B, AMOT, PHF20, PLOD2, XRCC5, HLA-DRB5, MIB1, FKBP15, CCZ1B, ARHGEF28, SLC11A1, WDR49, SNX5, NPEPPS, PPP2CA, AP3B2, CLASP2, MINDY3, ANO1, FAM169A, ISY1, CGNL1, VEZT, PLPPR5, LCORL, SUN1, CHD2, TTLL11, PPP1R13B, PHKB, ADCY1, SECISBP2, C3, NCEH1, GAS6, POLE2, ZSCAN26, SNX6, DLG3, FAM13B, CBFA2T2, WWOX, HEYL, KIF3B, RPS6KB1, APPL1, DLGAP2, REV3L, ERBIN, MICU2, CLASP1, RSF1, CEP128, PARN, TANC2, MED21, MALT1, DOCK1, ZNF248, HMOX1, UBE2F, DPP8, FAT3, VWA3A, HLA-G, REEP1, SMAD1, SCAF8, CIRSR, ZFC3H1, PDE4DIP, FRMD4B, TBPL1, GTF3C6, NRF1, DENND1B, DNM2, RYR2, DHPS, ZNF420, KIF16B, ATRNL1, MYCBP2, SRGAP2, APBB2, LMBRD1, TUBGCP5, EFCAB6, MAEA, RICTOR, ZFYVE1, RAB2A, HEATR5B, RBM34, SPIDR, ATM, ALMS1, SYNE2, PAN3, NSD2, SLC8A1, HOOK3, TRPC1, MARK4, TMEM242, SSBP2

Column: fnmol-15-842865.nxml--Gene
Caption: by qRT-PCR in another 10 ruptured and 10 unruptured IAs using circRNA-specific divergent primers (**Table 1**)  A total of 10 significantly differentially expressed circRNAs identified via circRNA sequencingPALM2-AKAP2SNX6BIN2DRAM1SEC31APSMB1PCLONALCNSLC8A1RIMS1
Genes (10): RIMS1, PALM2AKAP2, PCLO, SNX6, BIN2, NALCN, DRAM1, SLC8A1, SEC31A, PSMB1

Column: Table_9.XLSX-S7-Unnamed_1
Caption: [TNRC6B] were calculated by the MCC method in the cytoHubba plugin (Figure 5B and **Supplementary Table 9**)  Click here for additional data file
Genes (5): FOXO3, DICER1, TNRC6B, IGF1R, CCND2
